Paper: PMC4568751
Gene lists read by software from the paper's tables and supplementary files (Rummagene). Names were converted to human gene symbols, whatever the organism studied; row order is not kept.

Column: v1.xml-Table_1-Mutations_in_both_tumor_components
Genes (28): ARID1A, CDKN2A, EP300, EPHA5, EPHA6, EPHB1, HRAS, HSP90AA1, IDH2, MAGI2, NF1, NOTCH2, NOTCH3, NTRK1, PBRM1, PIK3C2G, PIK3CD, PIK3CG, PKM, PNRC1, PREX2, PTPRD, PTPRT, RPTOR, TBK1, TNFAIP3, TP53, TSC2

Column: v1.xml-Table_1-Mutations_in_desmoplastic_melanoma
Genes (32): AR, ASXL1, ATM, ATRX, CBL, CIC, CYLD, DICER1, EPHA5, EPHA7, ERBB4, ERG, FBXW7, GLI1, GRIN2A, HNF1A, IGF1R, IL7R, KMT2A, MYD88, NF1, NOTCH3, NOTCH4, NTRK3, PREX2, PRKAA2, PTPRT, ROS1, SMARCA4, TERT, TET2, WAS

Column: v1.xml-Table_1-Unnamed_4
Genes (16): ARID1A, BRCA2, BUB1B, CBL, EPHB3, EPHB4, FGFR2, FGFR3, KDM6A, MAGI2, MAP3K1, NF1, PRKAA2, ROS1, SMARCA4, SUFU
